Paper: PMC7736713
Gene lists read by software from the paper's tables and supplementary files (Rummagene). Names were converted to human gene symbols, whatever the organism studied; row order is not kept.

Column: main.nxml--Protein_Description
Caption: NSCLC patients from cancer-free smokers with 60–74% sensitivities and 60–78% specificities (Fig. 1 and **Table 5**)  diagnostic performance of eight lung cancer-antigens in cohort 2DDX6MCCC1ENO1FBXO3814–3–3ζCSNK1DESO-1MUC1Combined use of three TAAbs
Genes (6): MUC1, CSNK1D, ENO1, DDX6, FBXO38, MCCC1
